Paper: PMC12820137
Source: Rummagene, which extracts columns of genes from supplementary tables. Genes are given as human symbols even where the study used another organism, and not in the table's order.

Column: 41416_2025_Article_3252.nxml-Table_1-AKT1
Genes (19): CCNE1 APC BRIP1 AKT3 BAP1 BRAF ATM BRCA1 ATRX CCND1 AR AKT2 ARID1A ATR CCND2 ALK BRCA2 BCL2 ARID1B

Column: 41416_2025_Article_3252.nxml-Table_1-CDH1
Genes (19): CDK12 CTNNB1 FANCC CDKN2A ERBB2 ERBB3 CHEK1 CDKN2B CHEK2 CDK6 FGFR1 FGFR2 EZH2 CDK4 FANCA ESR1 EGFR ERBB4 FGFR3

Column: 41416_2025_Article_3252.nxml-Table_1-FGFR4
Genes (19): JAK2 JAK1 HLA-A FLT1 MET MEN1 MSH6 MSH2 MSH3 JAK3 FLT3 MDM4 KIT HRAS MDM2 IDH1 IDH2 MLH1 KRAS

Column: 41416_2025_Article_3252.nxml-Table_1-MTOR
Genes (19): PDGFRA NRAS NF1 MYC POLE NF2 PMS1 PARP1 PTEN PMS2 PDGFRB MYCN NTRK1 PIK3CA NTRK2 NRG1 MUTYH NTRK3 PALB2

Column: 41416_2025_Article_3252.nxml-Table_1-RAD51
Genes (17): ROS1 TERT STK11 SMAD4 TP53 TSC2 SETD2 RET SMARCB1 RAD51C TSC1 RAD51D SMARCA4 TET2 RB1 VHL RAD51B

Column: 41416_2025_Article_3252.nxml-Table_2-AKT1
Genes (6): CCND1 AKT2 CCND2 AR CCNE1 ALK

Column: 41416_2025_Article_3252.nxml-Table_2-CDK4
Genes (5): CTNNB1 CDKN2B EGFR CDKN2A CDK6

Column: 41416_2025_Article_3252.nxml-Table_2-ERBB2
Genes (6): KRAS FGFR1 KIT ERBB4 FGFR3 FGFR4

Column: 41416_2025_Article_3252.nxml-Table_2-MET
Genes (5): TERT RB1 PTEN MYC MYCN

Column: 41416_2025_3252_MOESM1_ESM.docx-0-Gene
Genes (97): FGFR1 CDKN2B MTOR ARID1A CDK12 TSC1 IDH1 AR PALB2 ERBB3 MYCN BRIP1 ROS1 NF1 FLT1 MLH1 ESR1 PMS2 JAK1 SMAD4 CDKN2A FANCC FGFR4 STK11 MSH2 MYC CDK4 MET NTRK1 PIK3CA EGFR TET2 RAD51D MSH3 PMS1 ATM MEN1 ALK EZH2 RAD51C JAK2 PTEN CTNNB1 BAP1 TP53 KIT CDK6 SETD2 FGFR3 IDH2 ARID1B SMARCB1 NTRK2 AKT1 VHL CHEK1 HLA-A PDGFRA FANCA MUTYH RAD51B CHEK2 MSH6 TSC2 KRAS BRCA1 BCL2 PARP1 CCND1 ATRX RB1 VEGFA NF2 CCNE1 SMARCA4 CCND2 ATR AKT3 RET RAD51 JAK3 CDH1 ERBB4 FLT3 APC NTRK3 ERBB2 NRAS BRCA2 AKT2 PDGFRB POLE TERT HRAS BRAF FGFR2 NRG1
